Paper: PMC10020087 (part 1 of 3)
Source: Rummagene, which extracts columns of genes from supplementary tables. Genes are given as human symbols even where the study used another organism, and not in the table's order.

Column: 41388_2023_2602_MOESM1_ESM.docx-0-Gene_name; 41388_2023_2602_MOESM1_ESM.docx-0-Ensembl_ID; 41388_2023_2602_MOESM1_ESM.docx-1-RT-PCR
Caption: (AF or AL), and alternative 5´ or 3´splice sites (A5 or A3) (Supplementary Fig. **1A**)  Supplementary Information
Genes (14): BAX, FASTK, EXOC7, GNAS, MATR3, COMMD4, MCM3, MARK3, RHOC, ARHGEF11, POLDIP3, EBPL, KMT5B, RAP1B

Column: 41388_2023_2602_MOESM1_ESM.docx-2-qPCR
Caption: (AF or AL), and alternative 5´ or 3´splice sites (A5 or A3) (Supplementary Fig. **1A**)  Supplementary Information
Genes (10): METTL5, VIRMA, METTL3, WTAP, METTL14, ALKBH5, GAPDH, MYC, FTO, CBLL1

Column: 41388_2023_2602_MOESM3_ESM.xlsx-MCF10A_KD-GeneName
Caption: cancer cell lines compared to MCF10-A cells (Fig. 2O–Q; Supplementary Fig. 2M; Supplementary Table **S3**)  Supplementary Table 3
Genes (79): CDKN3, CDC42EP5, BDKRB2, NPBWR1, CXCL13, C4B, AKAP13, C4A, MAP1LC3A, PLCXD3, RGS4, N4BP2L1, TROAP, GJB3, RRBP1, ELAVL3, PSG8, RNF224, VSTM2L, DUSP2, LUM, TMEM238, METTL3, COL28A1, ALPP, MXD3, CLUL1, LRRK1, FAM20C, CD52, GJA1, PLEKHA7, CYSRT1, AIG1, ANXA3, CMTM3, CRIP1, MMP13, BGN, ZNF114, GABRP, C11orf86, C4B_2, ABCA3, CLXN, CLIC3, ITGB4, FN1, GCK, RANBP3L, TFPI, NPR1, VGF, HAUS4, SCNN1B, HHLA1, PPM1H, KRT15, SYNGR4, C5orf63, ST3GAL1, SSH2, KCNE2, CST1, HBA1, GPRC5B, MUC5AC, NPY1R, HBA2, BEST2, RPE65, ATP2A1, PRKCB, SERPINE2, DEPP1, SMIM36, SMAD9, SLC38A4, HLA-B

Column: 41388_2023_2602_MOESM3_ESM.xlsx-MCF7_KD-GeneName
Caption: cancer cell lines compared to MCF10-A cells (Fig. 2O–Q; Supplementary Fig. 2M; Supplementary Table **S3**)  Supplementary Table 3
Genes (125): ITGA2, RAB37, ACTG2, FKBP4, TNFSF10, HS6ST2, VSTM2A, SHROOM3, IL20, CCNA1, DDIT4L, MYO15B, BLK, DHRS3, ADCY5, KRT6A, IL17REL, EGR1, FGFBP2, MMP16, KNTC1, PCDH10, MINDY4B, MME, MATN3, GGA2, MTUS1, LYZL2, PICALM, HNRNPH1, FST, ADA, MVD, VPS29, COL6A2, PLXNA2, FSTL4, FRMD3, HCK, MED13L, VTN, KLF2, GNAO1, RNF32, EEF1D, LGALS7B, ANKRD36, VEPH1, NTN4, FOXN4, ABCC6, TPRG1, GABRP, SHH, SLC39A10, CLEC3B, KRT17, AGAP3, KRT32, GSTA1, KRT23, SPMAP2, VSTM2L, BASP1, REEP1, PBLD, CAPN15, INHA, IGFBP3, TMEM40, S100A2, GEN1, CST9, CNN3, KRT5, EPB41L1, SOWAHA, ETV4, TCN1, OTULIN, ABCG2, PWWP3B, CSTA, ANXA8, AKR1C1, SOX21, KITLG, MCTP1, RFTN1, MKX, GABARAPL1, LGALS7, PEG10, UGT1A6, CD46, TFRC, PRPF40A, PADI3, SLC4A10, CYP24A1, EML5, FOS, NRK, ADAM2, FGFR4, DOCK8, VTCN1, CRYM, VAT1L, CLIC6, TSKU, SLC26A2, CST9L, CLCA2, VSIG10, TUBB2A, UNC5C, AFF3, KLHDC7B, RIPOR3, CCN2, FAXDC2, MAN2C1, ASTL, TGM2

Column: 41388_2023_2602_MOESM3_ESM.xlsx-MDAMB231_KD-Gene_Name
Caption: cancer cell lines compared to MCF10-A cells (Fig. 2O–Q; Supplementary Fig. 2M; Supplementary Table **S3**)  Supplementary Table 3
Genes (303): TEFM, SAA2, DUSP8, TNS4, TIE1, NEBL, AGT, THSD4, H2BC11, ECE2, PPM1L, CA9, FGFR4, SAA1, ZNF467, CXCL3, RARRES2, RIPOR2, FAM228B, OPLAH, CAST, ATOH8, SYT9, SPEG, PPP2R2C, NYAP2, SLFN5, BCL2A1, SPINK1, BMP2, ARRDC4, SCIN, NECAP2, JAKMIP2, CST4, AGR2, NFKBIZ, FCHO1, PTGS2, ICAM1, IL17D, SAA2-SAA4, PGCKA1, MGLL, GPR162, TFF3, OSBPL5, CYFIP2, CBX5, LPIN1, CT83, LEFTY1, NXN, N4BP3, ATP6V0D2, CYP1B1, TNFSF12, SMAD6, FLI1, KCNQ4, BCL7B, CMKLR1, LUM, TMEM61, TXNIP, NEGR1, CAPN8, MUC5B, ACTBL2, KRTAP2-3, RGMB, RRBP1, GLP2R, MAP3K7CL, TFF2, FOXRED2, RHPN1, HLA-DRB3, VSTM2L, HID1, MEF2C, HTR1F, DYSF, PROKR1, PSCA, PDE2A, PTP4A3, RNASE4, SLC28A3, ZBTB7C, MISP, PRCD, MALL, FLVCR2, DIRAS3, B4GALNT3, CYSRT1, NDRG1, TSNARE1, DTD1, SH3BP4, HLA-DRB1, H4C8, C9orf152, MSLN, PEG10, RPP25, ZNF704, DMBT1, FGF14, UTRN, CXCL2, GJB2, ALPG, RAB3D, C1QTNF9B, TFPI, IL1B, CCL20, GKN2, ALPP, TLNRD1, IL6, TNFSF15, LCN2, DSCAM, RGCC, MAST1, PRCP, IL12A, IL11, ADAMTS6, RAPGEF3, CALM3, TMEM171, PTN, NEURL1B, RIMS3, TMTC4, HPGD, NAV3, NTF3, CLMN, FN1, EREG, CCR7, SCG5, MARCHF4, NOTCH3, SLC29A4, CST1, SHCBP1, SLC40A1, SFXN2, POU2F2, MORC4, SDC2, KRTAP2-2, PCDH7, CD14, NPAS3, IL32, SLC7A2, HMGCL, MDK, SCEL, HLA-DRA, RAB37, FLT1, SERPINB7, KISS1, CALCR, ZC3H11D, COL15A1, PLEKHA7, OAS1, ID4, POP5, KCNE5, ABCD2, TRPM4, CPE, H2AC6, MBLAC1, STIMATE-MUSTN1, TULP3, ADGRF4, CXCL8, CRISPLD2, SCARB1, COLGALT2, SLC1A3, SPINT1, LAMA3, BMF, MAML3, SLC29A3, CFB, SBSN, MAL2, EGLN3, PDZK1IP1, ID2, DPP9, PPM1H, SERPINB4, TNC, INHBB, INSL4, G0S2, ADM2, SERPINB10, TXNDC5, MAP2, LATS2, ID1, DENND11, EPHA3, ALOX5AP, HES7, SCARA3, CDK6, MSRA, ZFYVE21, RAB27B, MALRD1, GSTP1, CSF2, GALR2, CREB3L3, METTL3, BEST3, NOTCH4, EMX1, LONRF1, ITLN1, FOS, APLP1, SPINK4, CSF3, PPARGC1A, SLC6A19, GPRC5C, C4BPB, ESM1, ARHGAP22, HLA-DRB5, RBPMS2, OASL, STIMATE, SERPINB2, TSPAN8, FAM78A, RASSF9, EML2, ERICH2, ADGRF1, EBF4, GPRC5B, GRIN2D, PLTP, UGT8, TFF1, PDLIM5, RAB17, PMVK, PISD, PLB1, S100P, HLA-DRB4, WNK4, ADAT3, CXCL1, L1CAM, TENM4, SPTSSB, ELAC1, ID3, RGL1, ITGB4, RPS6KA2, PRR36, ADAMTSL4, RNF180, KDM4D, H3C10, IL24, GAA, KCTD4, ROBO4, ITGA10, LRRN4, EVI2B, AK5, CYP27B1, GPR160, ANKRD11, PXN, TIMM8A, SAT1, LGR5, ACTA2, NES

Column: 41388_2023_2602_MOESM4_ESM.xlsx-MCF7sh-Gene_name
Caption: combined to obtain the most significant AS events (Supplementary Fig. 3A, B; Supplementary Table **4**)  Supplementary Table 4
Genes (1690): NAA35, EVL, ZMYND8, ZNFX1, RHBDF1, GPC1, CREM, MAPK3, CAPN1, PITPNA, PAM, BABAM1, CMC2, SUPT7L, SCP2, CCDC88C, MAP4K3, FBXL16, DNAAF3, NUP214, SPIDR, FAM120AOS, ZMAT2, ADH5, CCDC90B, SOS1, POLR2J3, GLYR1, CNPY2, CALCOCO2, SPATA33, CCDC159, HILPDA, U2AF1L4, CYBA, DUSP12, HCCS, CCDC14, KLF7, SF1, TUBB6, MTHFD2L, CUTA, MAX, IRX4, PAF1, XRCC4, PET100, KANK2, EIF2A, SEC11A, PUS3, SQLE, RNFT1, SPCS2, GUK1, DOK7, PIK3CB, SERPINA1, QTRT1, SLC1A5, GLI4, CCT5, LMNB1, RIOK2, MADD, UBTF, ITGB1BP1, LDHA, TMEM14B, TRAPPC5, ELP3, CDK10, MPV17, MRC2, RPP30, PPP6R3, STK25, PIGX, ABCD4, RPS14, PFN2, HNRNPL, PAN2, RHOC, RNF146, GLUL, RAB43, SLIRP, CD55, BRI3, SCRIB, NDUFC2, CDH3, PRKAR1A, METTL23, DTWD1, SREBF1, TEDC1, PTCD3, DPY19L3, GCDH, EIF4G1, GPT2, ATP5PB, SEC31A, ILF3, LARP1, CAP1, MCUR1, LCORL, IFT38, PLEKHA7, FIGN, SMIM7, RNF10, KATNIP, UQCRB, CAST, ANAPC5, AURKA, SET, SFPQ, RAN, DHDDS, GNB1, SLC12A9, MRPL55, MAP7D1, TLE4, RPL38, LMAN2, INO80E, ZNF561, SLC11A2, NBPF19, SSR3, HUWE1, HMCES, PSMC1, KIF21A, MELK, ATG4C, CCNA1, KHDC1, CAPZA2, RPSA, IRAK4, CYBC1, PRMT7, CENPN, MTARC1, FLNB, SRI, SLC38A9, SCAF11, CUX1, PTPRF, MYL12A, THTPA, EMD, EIF3M, SUPT20H, CYB561, DVL2, SYNCRIP, ABCF2, BTBD3, RC3H2, ATPAF1, NFKB1, FAM3C, KDM6B, USP22, NDUFB11, PDCD2, THAP12, MYOF, TEAD2, SNX1, AOC2, MATR3, LITAF, TMEM50A, ZNF12, CHM, USP8, ZRSR2, B3GALNT1, TSN, OTUD5, NUMA1, GSE1, TTF1, FUS, PTCD2, SLC25A32, ABL1, EIF4B, OSR2, SDHA, SLC9A6, SLC38A12, RO60, YPEL3, KAT5, DNAJA2, HSD17B4, PIMREG, ISYNA1, FOXRED2, CTSB, LAMTOR2, CRB3, MYL6B, SPPL2B, SMIM14, OPTN, GARIN5A, HNRNPD, CDC27, MEAF6, IAH1, DEAF1, MPPE1, PRELID3B, RBM14-RBM4, UFD1, IDH3B, EIF4A2, YIPF5, NCAPH, CA12, HEXB, PREX1, UBA5, PHF19, SLC75A1, GAPVD1, RBL2, RCE1, ERGIC2, PGAM5, COQ8B, PDCD10, WDR53, C19orf12, PSMC2, NNT, GAS2L1, GTF2I, THYN1, PSMF1, ZFYVE16, SLC7A5, SNRPE, CHAD, DCTD, SPATS2L, KXD1, EFNA1, CDV3, MCU, USP20, RNF2, NTPCR, VPS51, HDGFL3, LCAT, BTRC, JADE1, PPP2R2A, NUSAP1, NCS1, SAP30L, DCTN2, MTERF2, RPL41, ST13, C5orf22, BCL9L, BZW1, IRS1, CTNNA1, PSAP, UBXN6, SULT1A3, G3BP1, DNAJC2, EXOSC7, FXYD4, PRUNE1, ORAI2, CIZ1, CEP15, MINDY1, HBS1L, SMIM12, NPTN, CNDP2, PARP2, NAA10, LEPROT, JPT1, RTF2, SFXN2, PARP6, TBL2, PACRGL, RPS10, CSNK1A1, DPP3, MARCHF6, PKIB, ATP2B1, EFR3A, GOLGB1, SDF2, LGALS8, JDP2, SNX17, RAB10, ANP32A, CLNS1A, GPR108, OSBPL9, KPNA1, PTS, DBNDD2, R3HDM2, NAGK, DKC1, MORF4L1, RALB, UBE2D3, HERPUD1, CMTR1, ARL6IP4, DCAF17, SCARB1, DHRS4L2, MTERF4, DMWD, NME4, ACSF2, CFL2, XIAP, RPL7, SLC25A11, MTSS2, RPL27A, FOSL2, VAC14, GALNT3, NUP98, PSME4, TUBA1C, REX1BD, NME2, EIF4E2, RNF114, CLSTN1, OARD1, BRD8, CFL1, DPAGT1, PSME2, DLD, RNF40, CD151, CTBP1, ANKRD12, MPDU1, NDUFS8, RAB11A, MRFAP1, TFAM, PFDN6, UBP1, PAIP1, PABPC4, MUTYH, EIF1AD, RPS2, MAP2K5, HDAC7, B3GNT4, POLR2H, SKP1, CXXC5, DCAF8, PGAP2, PRXL2A, COPB1, TEX2, GALE, MAN2A2, UMPS, TEX30, SCAMP1, MGST1, RAB3IP, SCNM1, EZH2, KCTD10, RPL37, ITPK1, RPL8, TCF25, SLC16A3, ZMYND11, JMJD8, SMAD3, DNASE2, ZNF821, LEPROTL1, LMBR1L, GNE, LIMA1, C19orf53, RBM39, PNISR, TMEM230, SELENOW, DLG5, GLMP, HENMT1, MRPL9, BCAP29, LAMP2, MRPS28, PARP8, ASAP1, RPL4, MRPL48, ZNF101, IQANK1, PDCD6, TMEM161A, SLC6A8, SLC25A29, ZNF687, KCTD13, RPS15A, CENPT, PCLAF, RGS11, PICK1, CD47, SLTM, QTMAN, TSFM, GANAB, GSPT1, TOMM7, IARS1, NSMCE1, EIF5, AVIL, TRRAP, SYTL1, DEDD2, ACSF3, POMT1, FAM168B, KCTD1, FBXL8, NUDT17, PTK2, RBBP7, PHB1, FOXI1, ASCC1, ANKRD10, PTPN1, TPCN1, ORMDL2, SMURF2, MCFD2, TM9SF3, POGZ, PKM, GNS, YBX1, SYBU, CSAD, ZNF20, DET1, BTF3, MTCH2, C11orf58, NBEAL2, RUBCNL, CD63, NOL8, UGP2, HMG20B, SNRPD1, TCF3, ADHFE1, NGRN, ST3GAL4, AKT1S1, SP1, MCMBP, SETDB1, WDR59, HGS, MORC2, MRPL23, RAP1GDS1, NPIPB4, API5, ANXA11, STARD10, RBM8A, MGP, CCDC59, CAMK2G, LMF1, BTD, HSPA9, MMS19, SAR1B, TMED1, TIMMDC1, GRB7, ZNG1A, TFIP11, LRRC8E, VPS29, HMBS, HNRNPK, SRSF3, REEP4, TMEM70, NECTIN1, DEDD, CHMP3, PHF23, OAZ2, NARF, RNF38, AMD1, CDK2, NAPA, FAM47E-STBD1, SCAP, ZBTB22, DUT, PABPC1, ATP6V1C1, ATXN2L, DIPK1A, SEPTIN8, FAM107B, THOP1, SPINT1, G3BP2, CUL3, TIA1, UFSP2, PAXX, CPNE3, NAXE, RHOT2, SLC44A1, RPL26L1, VEZT, DCAF11, GDI2, ARPC1B, CHD6, SDHC, NT5C2, TRIM32, RSL1D1, SELENOP, TMEM59, WTAP, EOLA2, EEF1D, ZCRB1, H2AZ2, BAIAP2, ANKMY1, ATF6B, CLIP1, FGD3, DCUN1D2, CHKB, SVIP, RAB15, HMMR, ING1, CLDND1, TBC1D14, DYNC1I2, DDX39A, UBB, SLC7A2, COX7A2, THOC2, OBSL1, BCAS3, GABARAP, POLR2E, BAZ1A, TGIF2, TCP1, HMGN2, MYCBP, EPN3, ZBTB35, ANAPC15, TSPAN3, PHYKPL, FYTTD1, EML1, CCND3, SNX5, TNPO2, IPO9, ATP5MC1, AKR1A1, NUDT22, ENTR1, ADAM15, EDEM3, AURKAIP1, SMARCB1, MEF2C, RPL15, ZFP62, HRAS, CYREN, ODF2, DDAH2, CTNND1, ENY2, TLK2, SHROOM2, TSTD1, TCP11L1, NPEPPS, RPAP3, GPR155, PPP2R2C, MRPS22, TMEM120A, BCLAF1, C12orf60, PDXK, COPS7A, GLCCI1, TRAPPC2L, RIT1, APPBP2, TPRA1, CPSF4, UBE2E1, SHMT1, RPL13, SHOC2, TPD52, NME3, ELAPOR1, TK1, HIF1AN, FPGS, MICOS10, SPG21, SMARCA2, IKBKB, INPPL1, H3-3B, NTAN1, HEXA, UBC, PDLIM2, PARD6G, PTBP2, AIMP1, MRPL43, ITPRID2, MIA2, MAL2, EBAG9, ARHGEF1, HP1BP3, SLBP, BTC, EMP2, ZNF84, MRPS33, ALCAM, FDX2, TRIQK, STX1A, CACNB3, ZMYM2, ABCB7, TERT, DMAC2, FMC1, NUBP2, DEF8, ABCB9, ATP1A1, DRC8, PCBP2, PHLDB1, RNASE4, RAD51B, XRCC3, ZNF419, GRINA, TTC21B, SMUG1, GRAMD1A, CCDC78, EIF2AK4, IGSF11, COQ6, CCDC32, BCOR, SLC30A6, ZBTB43, TKT, ATOSA, DSP, MACROH2A1, CARD8, MECR, RPL10, ATP6V0E1, TMEM147, TOR1AIP2, APEX1, DGKA, GIPC1, SEPTIN9, YWHAZ, RBIS, TOX4, NT5C1B, PARP9, LSS, TM7SF3, LETMD1, RPL7A, DNAH14, RAB11FIP3, LRRC61, RAB17, PTPA, ZFAND6, RAB26, ELOVL1, MORF4L2, NIBAN2, ESRP1, HNRNPDL, DTL, UBA52, SMARCE1, MTDH, RBBP8, ALKBH2, NONO, BCL2L1, STXBP2, RPL6, ZCCHC7, EMP3, FBLIM1, CDKL1, OCIAD1, VMP1, BOD1, COMMD3, CCAR2, ARFIP1, CEP170B, SLC25A3, TMEM229B, BAX, TJP2, POLR1B, ARNT, PYCR1, ECHDC1, TMEM260, OGA, CCNB1IP1, PLXNB2, DNAJC10, SH3BGR, LYPLA1, GEN1, PKMYT1, AMZ2, SYVN1, MRPS7, MAP2K6, APOBR, RPL17, C4orf36, ABCC3, MUC1, EEF1A1, BCAP31, PEX11A, OSGEP, INF2, ECT2, ORMDL1, JARID2, GCSH, ETFA, EIF3E, TMEM127, HSCB, ISG20L2, MAGED2, NCOA4, DCAF7, TENT2, TNFRSF25, WDR6, ACIN1, TMEM64, AMZ1, FXR1, ARHGDIA, STYXL1, CABYR, GRHL1, RPL23, TMEM138, SLC35H1, SLA2, ZFP90, CDK5RAP3, RRP7A, DUSP10, RPL11, PTGES2, C12orf76, MVD, SF3B1, RPLP1, SMTNL2, AFMID, ZBTB7B, PKN1, HNRNPC, TMPO, RNF14, LTBP4, ENDOV, ATP2C1, YIF1B, COMMD6, ABCB8, C17orf75, PPM1A, EXD2, LSM5, TCEA1, HIPK1, TAF1C, HMGN1, BMI1, NDUFB10, GPN1, NELFCD, UBE2V1, MRPS16, INTS8, PTMA, ODF2L, EIF4G2, CLUH, MRPL51, ANKS3, FZD6, H4C14, ERF, RAD51C, B4GALT3, SLC8B1, NQO1, NDUFV1, PLS3, MYOM1, DPM3, MAPK9, AP1G2, SNX8, TXNL4A, VCPKMT, GRB14, RBM47, WARS1, AOPEP, ZNF664, DERL2, CPNE1, ABI2, SKA2, RMDN1, BCS1L, PPP3CA, MAPKAPK3, MOCS2, SLC71A2, XPO6, HNRNPA1, POLI, ZNF384, CLASRP, PCID2, ZNF608, BANP, CNOT8, NCOR1, CD24, PRMT2, HDAC2, MNX1, HEATR6, TAF6, TGIF1, RAP1B, RABAC1, ALG1, METTL26, WDR20, METRN, DCAKD, LIMD2, APLP2, NOSIP, SUMO2, PAQR6, KIF1B, SELENBP1, CHST15, FAM228B, ARFGAP2, ELK1, KAT6B, ACADVL, SLC19A2, SGSH, RAB5B, IGFBP2, POLE2, ATF4, NDUFAF5, TTC9C, ASNS, SDR39U1, PPIG, YIPF6, LRRFIP2, MIS12, MARS1, DMKN, RBM4, ACP1, DCAF6, PCNP, RBM3, RXYLT1, CTDSPL2, PHKG2, NUCLEOLIN, DDX54, CCNL1, LYRM7, NUP85, PQBP1, OS9, ATG7, NIT1, NAALADL2, PRXL2B, DGKZ, ETHE1, TAF11, CHCHD10, CNOT2, CEP78, SP3, NUP107, PC, HMGB3, POLR2I, GRSF1, CTDSP1, DHRSX, DTNA, PRPF40A, RPL28, CYCS, SMG9, MZT2B, S100A2, RBBP4, PAEP, ATG4D, LRFN3, WAPL, UGDH, RPL12, RRAS2, PARK7, LMBR1, RNF41, GPI, NKAPD1, DPH2, TOM1L1, ACP6, PLCXD1, COX7C, SCAF1, QARS1, HNRNPH3, MAPK8IP3, LRR1, RNASEH2B, KLHL8, URGCP, GCA, FTH1, RPE, UBAP1, AZI2, NAP1L1, MAPK1IP1L, NEIL2, SEC22C, CPSF1, RNASET2, ANXA6, MYL6, PRNP, STK11IP, AP2B1, TP53I11, WBP2, SHH, MRPS6, KCNT1, IBTK, MIX23, ADAP1, FXYD3, DNALI1, AFDN, SSBP1, SKIC8, SCMH1, RBPMS, SPATA20, TMC6, CTNNBIP1, NKRF, ZFAND2B, DIS3L2, NFKBIA, CARHSP1, GORASP1, GTF3C1, TPD52L1, CSDE1, PPIP5K2, AP1M2, JKAMP, PPP1R13B, EED, COX11, PES1, RPS3, CNOT9, CCT6B, TYK2, SMARCD2, GNPDA1, RPL29, NPC2, P4HB, ACBD5, ULK3, TXNDC17, SERGEF, VDAC2, TMEM248, NMD3, MRPL33, PRDX5, PSEN1, TMEM9, DDR1, FAAH2, ISG20, NECAB3, GSTK1, SP100, RASGRP2, ST6GALNAC2, ZNF280D, NUP205, CIBAR1, GPRC5A, SPNS1, EEF1B2, REPIN1, ANAPC10, ZNF544, RPL9, POM121, ZC3H7A, NAMPT, CELSR2, ZWINT, RELCH, MARCHF7, WDR3, PPP2R5E, ADNP, MTERF1, SERPINB6, DDX5, GRHPR, HNRNPF, IKBKG, LMAN1L, GPR137, SLC37A3, ENAH, GUF1, PMEPA1, POT1, PLEC, KIF22, RABL3, PI4KB, CALM1, SAP30BP, MEF2A, MID1IP1, NVL, SPECC1, PDCD6IP, TRAF3IP2, GDE1, SNAPC5, COX5A, SSR2, SERBP1, PGK1, SMARCA4, XBP1, CYP2R1, MIEF2, TTPAL, DCPS, YTHDF3, TBC1D5, TATDN1, NDRG2, ZCCHC9, TPT1, GATA3, ARL1, COX4I1, TRIM4, ZFTRAF1, TXLNG, CCDC47, MAZ, PAICS, AKT2, ELMO2, GAA, PRR13, MAP4, SNRPD2, PLPBP, TPGS2, NR2F2, PLA2G12A, RPL32, CGRRF1, AP2M1, TIAL1, DDX56, INTS2, IQCE, TMEM91, VDAC1, ARMC1, KLC1, UBR5, RIDA, NACA, EEF1G, FGFRL1, SIVA1, RFXANK, COX15, RHBG, DAP3, DPM1, ALKBH6, SELENOO, STMN1, SH3BP5, UBAP2L, MROH1, HFE, ATP8A1, HNRNPH1, PSMA5, BCL2L11, RNF141, NAA50, TJP3, LARGE1, TUBD1, DECR1, SBF1, SLC37A4, RAB37, LGALS1, STK24, SLC35B1, TM7SF2, CHD3, CREB3L4, ADPRM, TIMM9, SON, SLC50A1, VRK3, DNM2, IMPDH1, BBS4, KIF12, FLII, ZNF566, GUCD1, PGRMC2, ARF1, TMEM106C, MON1B, LLGL2, COA8, YAF2, SRRM2, CA2, YBX3, CAV2, EPHX1, FIGNL1, PSENEN, DDX6, TAX1BP1, ATPAF2, CDC45, PPM1D, TROAP, ZNF256, HNRNPA2B1, YWHAH, TMEM258, TFDP2, GLT8D1, MKLN1, ACAP3, TMEM208, HTRA2, SYS1, RPS27A, TXNRD3, ESRP2, RRP1, MLPH, RAB29, KMT5B, OLFM1, ALDH5A1, NOLC1, VPS41, DTX2, ARPP19, MRPS11, SNX11, CHP1, TFRC, DAZAP2, ITSN2, ATOSB, ELP2, ZSCAN5A, NRP2, C15orf40, PAWR, DNAJB6, MLLT10, LRRC28, S100A16, UBXN1, LRRC27, PMEL, ABCA2, VIRMA, METTL3, SNRPA1, WWP2, ENSA, GLG1, CFAP20, ARPC4, RPL31, AK2, FAM86B1, ATL3, SELENOT, PIEZO1, STX4, GABARAPL2, JPT2, ARMC10, APH1B, LTAP1, AIG1, TSC22D3, ERI2, DOCK6, ZSCAN9, CPLANE2, SRSF7, INTS1, ELOC, SNF8, TANGO2, SEPTIN2, SH3GLB2, CDK4, GEMIN2, MYEF2, UNC13D, INTS14, CHMP2A, MDK, YY1AP1, TAFA2, PIK3C3, TCAF1, CTNNB1, STARD3, PAPOLA, PPP1R14B, SNRPB, GAB2, CKB, RPL34, MRM2, SEL1L3, NTMT1, TOMM20L, GPBP1L1, DVL3, ATL2, CTDP1, CCDC51, GMNN, FBP1, SLC26A6, TRPC4AP, SC5D, NIF3L1, GREB1, NOVA1, NCAPG2, SELENOF, AMN1, NADK2, STPG3, RANBP1, DNPEP, PWP1, OFD1, PLCG1, RPS19, EPS15L1, C19orf25, CLU, SLC39A9, PSMA4, PPID, ZNF317, USP34, NDUFB2, ALDH16A1, MFSD11, TMEM237, PPDPF, DDX17, ERBB2, MAP3K1, POP4, ZNF512, ALG13, COA5, WDR25, POC5, ELOB, RASSF4, MTIF3, ACAD8, RARA, NEK6, MAF1, RPL36A, ZHX3, MBNL1, SLC6A14, CCDC92, MTRF1L, RBM12B, ICMT, JUP, MRPS18C, FAAP20, RNF121, PIK3R3, ACOX1, RAC1, HCFC1, SRSF5, PMS1, RPLP0, SHISA5, MTRR, AGPAT3, HMGA1, TMEM171, ZFYVE27, DGUOK, TMEM259, MTHFS, CRYZL1, ARID4B, ARSG, ARID2, KLF16, RAD51AP1, RPL22L1, GAR1, ZNF480, MSMO1, UBIAD1, PEA15, EPB41L1, IPO4, CPSF7, PRR7, PCBD1, PEX2, DIAPH1, USP7, OGDH, CALU, PXN, AREL1, ZFAND1, ATE1, EIF1, SRRT, SLC25A44, RACK1, NUP62, MTA2, ARMCX2, TPST2, CNBP, SFXN4, GGACT, ZPR1, AGAP3, ACTB, ARF3, ZWILCH, PIGV, LANCL1, LAMB2, MRPL36, ANXA2, THBS3, GGCT, CKLF, TATDN2, ZC4H2, ZNF596, PSME3, KTN1, INTS11, FAM111A, PNPLA8, SCFD1, SPOP, IMMP1L, PDCD4, TSLIG1, SULF2, MARK3, GPAT4, BIRC2, HECTD1, RPL22, ZNF638, NDUFB1, MSI2, TMBIM6, ZNF160, WIPI2, AK4, HNRNPUL1, ZDHHC3, MRPL34, ST20-MTHFS, POLE4, FAM120B, RGS14, ANKRD28, HMGB1, RPS7, SIKE1, INAVA, TAF10, SDHAF2, COX6C, ADAT1, COPZ1, GATD1, ZDHHC20, ICA1, TOP2B, DIS3L, WWOX, ATXN3, ZNF688, PSMD7, ZNF268, LY6E, DNASE1L2, ATP6V1H, RNPEP, SYTL2, GFRA1, VEPH1, PROCA1, EIF3L, POLR3E, SCAF8, ABCC5, PIP4P2, TNFAIP2, NF1, SRR, ROBO1, NCOA3, UBE2E3, ANTKMT, CDC34, SLC30A5, IRF2BP2, DBF4, FAM3A, NR1H2, MKRN1, DHX9, ANAPC11, TP53INP1, CALM3, RAD9A, SGMS1, RALGAPB, PLAAT3, TRIM28, PDIA3, ZNF506, SETX, ATP13A1, GPR143, LSR, ZNF281, SAMD11, SNX6, MRPL28, ZNF92, RIC1, FBXO21, NUP93, USP4, BLCAP, NHERF1, GNAS, GCLM, NOL11, ECI1, RPL3, RPS6, ZBTB14, NLRP6, ZNF75A, CIRBP, SRSF1, ECHDC2, ATP5MJ, RPL23A, HIF1A, POR, CBFA2T3, CAMKK2, TIMELESS, XPOT, FNBP4, ARRDC1, NUCB2, NOL3, PTPN4, APP, NBAS, SEPHS1, METTL8, MCM5, SLC39A10, ZNF226, USPL1, QDPR, TMBIM4, TSPAN14, VEZF1, HMOX2, RPS24, BCAS4, NUDT1, VAMP1, TRPT1, MGRN1, FAM234A, RPL30, EOLA1, AP3S1, CELF1, SPAG1, MGAT1, CD81, NPC1, TCP11L2, SUB1, FBXL5, TMEM141, PPP1R7, PRTG, CHRAC1, EIF4ENIF1, GPR19, FASTK, TBCB, RPS15, MRI1, PSMG4, MSANTD3, ZBED1, CLN3, IRF3, ATF7, STX16, SERP1, ADAMTSL5, PPP1R13L, TMEM18
